Paper: PMC7359417
Gene lists read by software from the paper's tables and supplementary files (Rummagene). Names were converted to human gene symbols, whatever the organism studied; row order is not kept.

Column: v1.xml-Table_1-Gene_Names
Genes (7): ACTB, CCL5, CXCL10, GAPDH, IFIT1, ISG15, MAVS
